Paper: PMC6483086
Source: Rummagene, which extracts columns of genes from supplementary tables. Genes are given as human symbols even where the study used another organism, and not in the table's order.

Column: v1.xml-Table_1-Candidate_marker
Genes (8): TERT, CTNNB1, RPS6KA3, CCND1, AFP, PTK2, AXIN1, TP53
